Paper: PMC11048132
Gene lists read by software from the paper's tables and supplementary files (Rummagene). Names were converted to human gene symbols, whatever the organism studied; row order is not kept.

Column: biomedicines-12-00904.nxml-Table_1-Gene
Genes (5): MMP3 IL6 MMP9 MMP13 MT-CO2
